Gene lists read by software from the paper's tables and supplementary files (Rummagene). Names were converted to human gene symbols, whatever the organism studied; row order is not kept.

Genes (159): JMJD7-PLA2G4B, H2AC4, BID, PYCARD, ZBP1, PGAM5, CHMP4A, IFNAR1, STAT4, TNFRSF10A, H2AZ1, SLC25A4, CHMP4B, HSP90AA1, H2AC17, IFNA17, BCL2, H2AC18, MAPK8, CHMP5, FASLG, STAT6, HSP90AB1, GLUD2, IFNA4, IFNA16, AIFM1, ALOX15, SPATA2, USP21, GLUL, JAK3, FTH1, EIF2AK2, CHMP2A, TICAM1, JAK1, VDAC3, MAPK9, TRAF2, H2AC8, SMPD1, IFNA1, IL33, TRAF5, PPIA, RIPK3, H2AC7, TICAM2, FAS, H2AB1, H2AC1, BIRC3, TNF, MACROH2A2, SPATA2L, PLA2G4A, TNFAIP3, FADD, IFNG, H2AC15, IFNB1, VDAC1, IFNA7, CHMP4C, CHMP7, IFNA13, IRF9, IFNA6, PYGM, PLA2G4F, MLKL, H2AC12, BAX, NLRP3, PARP1, H2AC11, TNFRSF10B, CYBB, CHMP3, H2AC25, FTL, GLUD1, CHMP2B, H2AC19, CYLD, TYK2, PYGB, CAMK2A, CAMK2B, PPID, CAMK2G, CHMP1B, IFNGR1, VPS4B, PLA2G4E, BIRC2, SLC25A6, IFNGR2, CAPN2, IFNA14, DNM1L, TNFRSF1A, STAT1, TRADD, H2AC6, RNF103-CHMP3, CHMP1A, H2AC20, IFNA10, H2AB3, TRPM7, STAT2, FAF1, IFNA8, IFNAR2, SLC25A5, PLA2G4D, H2AB2, SQSTM1, STAT3, CASP8, H2AC21, PLA2G4C, CAPN1, CFLAR, TLR4, CAMK2D, CASP1, RBCK1, H2AC16, SLC25A31, STAT5B, IFNA5, H2AC14, H2AZ2, PYGL, HMGB1, H2AC13, VDAC2, STAT5A, RIPK1, JAK2, SHARPIN, VPS4A, IL1B, CHMP6, IFNA21, H2AJ, IFNA2, H2AX, TNFSF10, XIAP, MACROH2A1, PLA2G4B, MAPK10, IL1A, TLR3, RNF31
Column: Table2.XLSX-Sheet1-The_necroptosis-related_gene_list_from_KEGG_used_as_reference_in_this_study
Caption: Click here for additional data file

Genes (21): FLT3, FPR2, MEFV, NOS2, NLRP3, TREM2, ZBP1, XBP1, HRAS, CASP5, SLC2A3, TREM1, UTS2, IKZF1, UCP1, ATF3, SRXN1, IL1B, IFNAR2, HERPUD1, APOE
Column: Table4.XLSX-Sheet1-The_21_DCDEGs_identified_in_this_study
Caption: Click here for additional data file

Genes (240): ULK1, JDP2, SLC2A8, ATG13, JUN, SLC3A2, NRAS, PGD, HILPDA, ATM, NCF2, SNX4, XBP1, SELENOS, TFAP2C, CS, HELLS, ACSL4, RRM2, DNAJB6, FTMT, GABPB1, ZEB1, ACO1, DUOX1, EGLN2, TGFBR1, ELAVL1, MAPK1, BRD4, PRDX6, STMN1, TFR2, ATG7, SLC2A3, HBA1, EGFR, ATG5, NOX5, PEBP1, GPX2, HSD17B11, HAVCR1, DRD5, MAP3K5, CISD1, RGS4, BMAL1, PANX1, SQSTM1, SLC38A1, SLC7A11, GLS2, VDAC2, CAPG, PCK2, MTOR, AIFM2, TF, ACSL3, PLIN4, ACSF2, SESN2, TP53, FADS2, DUOX2, UBC, RIPK1, TP63, CARS1, HNF4A, ARRDC3, PML, HSF1, ABCC1, ATP6V1G2, HSPA5, TLR4, AKR1C2, ATG4D, KRAS, YWHAE, TSC22D3, ALB, ISCU, PTGS2, RB1, ALOX12B, SLC2A6, TXNRD1, SLC1A4, SCD, LAMP2, LURAP1L, ATP5MC3, ALOX15B, ZFP36, HMGB1, EMC2, GDF15, NCOA4, CEBPG, DPP4, AKR1C1, CA9, ANGPTL7, ACVR1B, WIPI2, FH, IDH1, NOX4, AKR1C3, STAT3, PIK3CA, CHMP6, ASNS, SLC40A1, GCH1, FLT3, SLC7A5, KLHL24, NQO1, DUSP1, TNFAIP3, ALOXE3, FANCD2, DRD4, EIF2S1, HSPB1, CYBB, ATG16L1, HMOX1, NF2, PRKAA2, ATG3, NGB, HIF1A, TUBE1, NOX3, CISD2, CD44, HERPUD1, CDKN1A, PROM2, RELA, CAV1, MIOX, ANO6, SCP2, AGPAT3, ATF4, CHMP5, MT3, LONP1, GCLC, NOS2, IFNG, MT1G, MAPK8, SIRT1, ALOX5, IL33, CBS, OXSR1, TXNIP, ENPP2, NFE2L2, PRDX1, TRIB3, SETD1B, MAPK14, ULK2, MAPK9, KEAP1, FBXW7, SLC1A5, GOT1, SLC2A12, TMBIM4, EIF2AK4, GPT2, NNMT, HRAS, MAPK3, EPAS1, PHKG2, GABARAPL2, IL6, WIPI1, BAP1, ZFP69B, SLC2A1, NFS1, PSAT1, SOCS1, ATF3, ALOX15, ALOX12, BECN1, NOX1, ZNF419, CHAC1, SP1, BNIP3, PLIN2, GABARAPL1, IREB2, RPL8, G6PD, TFRC, LPIN1, PRKAA1, MUC1, HIC1, VLDLR, DDIT4, CDO1, VEGFA, MTDH, MYB, HAMP, CXCL2, AURKA, OTUB1, SRC, DDIT3, GPX4, MAFG, BACH1, LPCAT3, CDKN2A, YY1AP1, MAP1LC3A, SRXN1, FTL, FTH1, SAT1, BID, SLC2A14, STEAP3
Column: Table1.XLSX-Sheet1-The_ferroptosis-related_gene_list_from_FerrDb_used_as_reference_in_this_study
Caption: Click here for additional data file

Genes (133): UTS2, GSDME, FNDC5, ANXA1, STAT3, GSDMD, PRMT5, ADORA2A, ZNF532, SMIM1, IL18, PTGS2, NLRX1, PPARG, ZBP1, CHRFAM7A, METTL14, TLR2, NDUFA13, PKM, APIP, SEZ6L2, DHX9, CAMP, VIM, PCSK9, CARD8, ABL1, SESN2, MRE11, TRIM31, NAIP, MMP1, DRD2, CITED2, NLRC4, TUBB6, PAK2, ICAM1, NLRP1, NFKB1, TSLP, PYDC2, MPEG1, IL1B, GSDMA, IL32, MEFV, SLC30A7, NLRP9, GSDMB, CASP4, UCP1, CAPN1, PIF1, PTPN11, PYCARD, CASP5, AGER, CD274, NFE2L2, OSM, EPHA2, IKZF1, NLRP7, CRTAC1, ETS1, PECAM1, FOXO3, GSDMC, PRDM1, CASP3, CASP8, NEK7, GJA1, TP53, FMR1, BRD4, TRIM24, SDHB, IKBKE, TREM2, MAPK14, NLRP3, FOXP3, NLRP6, TXNIP, ZDHHC1, GSK3B, TREM1, METTL3, NR1H2, CASP6, CDK9, CEBPB, FPR2, ADORA2B, CASP1, TFAM, SNIP1, TNF, BSG, DPP9, TRAF6, EEF2K, MLKL, PGF, FNDC4, VTN, HTRA1, IL36G, SIRT1, USF2, CEP55, SETD7, ADORA1, ATF6, TLR3, AIM2, ADORA3, HMGB1, SLC16A4, ATP6AP1, VDR, APOE, CTSV, KIF23, CXCL8, GZMA, GZMB, FGF21, PTEN, ELANE
Column: Table3.XLSX-Sheet1-The_pyroptosis-related_gene_list_from_NCBI_used_as_reference_in_this_study
Caption: Click here for additional data file

Paper: PMC9852864
